Source: Rummagene, which extracts columns of genes from supplementary tables. Genes are given as human symbols even where the study used another organism, and not in the table's order.

Genes (11): ANO1, STIM1, TRPA1, TRPM2, TRPM3, TRPM4, TRPM5, TRPV1, TRPV2, TRPV3, TRPV4
Column: v1.xml-Table_1-Heat_sensors

Paper: PMC7932759
